Source: Rummagene, which extracts columns of genes from supplementary tables. Genes are given as human symbols even where the study used another organism, and not in the table's order.

Genes (6): ATP5PF F2 F3 F5 F7 F8
Column: main.nxml-Table_2-Formulae

Paper: PMC11909449
